Paper: PMC8345803
Gene lists read by software from the paper's tables and supplementary files (Rummagene). Names were converted to human gene symbols, whatever the organism studied; row order is not kept.

Column: cancers-13-03881.nxml--Target
Genes (5): ALAS1, EGFR, GAPDH, STAT3, TTR
